Paper: PMC11172861
Gene lists read by software from the paper's tables and supplementary files (Rummagene). Names were converted to human gene symbols, whatever the organism studied; row order is not kept.

Column: ijms-25-06151.nxml-Table_1-Unnamed_2
Genes (17): LCA5 RPGRIP1 ALMS1 RAB28 IQCB1 RP1 NMNAT1 GUCY2D SPATA7 CEP290 RDH12 ADAM9 PRPF31 CRX CRB1 TULP1 NR2E3
